Paper: PMC13806042
Source: Rummagene, which extracts columns of genes from supplementary tables. Genes are given as human symbols even where the study used another organism, and not in the table's order.

Column: pone.0363668.s009.xlsx-PROGENy_results-numerator; pone.0363668.s009.xlsx-PROGENy_activities-condition
Genes (5): SELL, CLEC6A, CLEC4E, CD209, SIGLEC9
